Gene lists read by software from the paper's tables and supplementary files (Rummagene). Names were converted to human gene symbols, whatever the organism studied; row order is not kept.

Genes (14): APOL2, CA12, EFEMP1, EFHD1, MFGE8, NRCAM, PITX1, RBP1, SPON1, TFF1, TFF3, TH, TOB1, TSPAN12
Column: jcmm0015-0535.nxml--Gene_symbol
Caption: generating robust and specific PCR products without detectable primer dimers were selected for analysis (**Table 1**)  Primers used in quantitative PCR analysisTFF1TFF3PITX1CA12THEFHD1EFEMP1TOB1RBP1SPON1MFGE8TSPAN12APOL2NRCAM

Paper: PMC3922375
